Paper: PMC11179254
Source: Rummagene, which extracts columns of genes from supplementary tables. Genes are given as human symbols even where the study used another organism, and not in the table's order.

Column: mmc1.pdf-4-ACSL1; mmc4.pdf-29-ACSL1
Genes (10): AKR1B1, AQP9, BCAT1, BCL2A1, CCL2, CCL20, CCL3, CCL3L3, CCL4, COXFA4L3

Column: mmc1.pdf-4-CCRL2; mmc4.pdf-29-CCRL2
Genes (10): CD300A, CD300E, CD93, CEBPB, CXCL16, CXCL2, CXCL3, DUSP1, EGR1, EREG

Column: mmc1.pdf-4-G0S2; mmc4.pdf-29-G0S2
Genes (10): HBEGF, HCK, HES1, IER5, IL1B, IL1RN, JUN, MMP14, MS4A7, MT1G

Column: mmc1.pdf-4-MT1X; mmc4.pdf-29-MT1X
Genes (10): MT2A, NAMPT, NFIL3, OSM, OTUD1, PFKFB3, PHLDA1, PILRA, PLAUR, PPP1R15A

Column: mmc1.pdf-4-PTGS2; mmc4.pdf-29-PTGS2
Genes (10): RAB13, RGS2, S100A8, SERPINA1, SLC11A1, SLC16A10, SLC16A3, SLC43A2, SMPDL3A, SOCS3

Column: mmc1.pdf-4-SRGN; mmc4.pdf-29-SRGN
Genes (9): TCEAL9, THBD, TIMP1, TLR2, TNFRSF1B, UPP1, VCAN, VEGFA, VMO1
